Paper: PMC3905969
Gene lists read by software from the paper's tables and supplementary files (Rummagene). Names were converted to human gene symbols, whatever the organism studied; row order is not kept.

Column: 1755-8166-7-4-S7.xlsx-Table_S6-Table_S6_List_of_Brain_expressed_genes
Caption: identified as preferentially expressed in the CNS system. A total of 461 BEGs from **7**  Additional file 7: Table S6List of brain expressed genes  Click here for file
Genes (456): NAP1L3 MRFAP1 NME9 IDH3A AIG1 AKT3 HTATSF1 SEPTIN5 LMAN1L PCDH11X CDC14B DNAJA1 LAGE3 CLTA FGF13 NEFM VBP1 RBM8A PRNP COXFA4 MOBP EIF1B THBS2 KAT2B PEX5 MTUS1 SMOX SLC6A1 DDHD2 HSBP1 SNAP25 MARF1 MYRIP STMN4 KIT NRXN1 ATP8A2 MLC1 MLF2 SLC24A3 AP2M1 RAB31 MRAS MPHOSPH8 NRGN UNC13B KIF5C SMARCA2 HABP4 KIF3B BNIP3 CALB2 DZIP1 VPS26B DYNC1I2 EIF4A2 CX3CR1 ATP2C1 MPRIP TM2D3 PAK3 MDH1 COPS7A TSC22D1 TSR1 ITM2A FGFR3 SNPH GALNT9 KIAA1191 PTK2B SYNM RAPGEF4 SNRNP25 KBTBD11 PTMS CDS2 ITPR1 KIAA0232 SGSM2 CREBL2 AKAP12 SCNN1A TCEAL6 INSM1 ATP1B2 PIK3CB CLTB RTL8C TSPAN13 UROS TRIM37 CAPRIN2 MRFAP1L1 HERC2 MYH10 STOX2 EPB41L3 TLCD3B APPBP2 PTPRA SLC9A6 FXR2 FOCAD NPY CHRNA3 AARS1 HS3ST2 C8orf33 SH3GL3 MTURN CST4 SYNE1 ARMCX2 DCLK1 HSPA8 IL17D LAMP5 ABHD12 SUB1 CLSTN3 FHL1 MTMR4 NRBP2 NECAP1 NDRG1 NPTN CNTNAP2 UBL3 MSRA PCMT1 EHBP1 PSD3 ETV1 ANKMY2 SNRPN DPYSL4 BEX4 TJP1 SNURF ATF2 DSTN LPIN2 MAP1LC3B ADCY2 PNMA2 RAB5A GCSH KRAS SV2B MGLL MTMR9 SST HSPA13 MECP2 APOLD1 PHYHIP PRR4 PI4KA ADAP1 CTSB PRKAR1B SLITRK5 ACACA PDZD4 NFIB BLTP1 KCNK12 PTPRD PCDH8 GTF2I CPLX3 TMEM35A GCA HIVEP2 MAN2A2 JAM3 BEX1 PDE10A ARL8B YPEL3 SH3BP5 HDGFL3 PLXNB3 SORL1 SLC6A8 GPM6A GPRASP1 STOML1 CRMP1 CAND2 KLHL9 CHGB NR1D2 ARMCX1 RAN DYNLRB1 HSPH1 APOD AMOTL2 CLASP2 GAPDH PTP4A3 POFUT3 PPP1R14C CREB3 USP46 ACSBG1 VAT1L STUB1 ZBTB18 PYGB TCEAL3 UGP2 CHMP4B CDKN1B TCEAL5 SLC1A3 MPC1 CLIP2 AMER2 DLG4 DOCK1 GABRA5 IQSEC1 SYN2 NDN MPDZ NDEL1 ABTB1 SORBS2 SLC1A1 FAM234B LDOC1 HTT CEP170 OPCML ATP6V1E1 ITM2B SCAMP5 ERN2 CACNG3 ATP5ME KCTD13 MYO10 RAB7A MAPK9 SCN3B GLUD2 SNX25 EPB41L1 HMGCS1 LMO3 GDI1 CTNND2 ATRN CTBP1 RCN2 MTSS1 BNIP3L USP5 MORF4L2 PTK2 TCEAL2 ATP2B2 PDGFA RANBP6 ST3GAL4 GABBR2 DYNC1LI1 FAM131A DCX TUBA3C APMAP RASSF2 DUSP26 RAPGEF5 SOX15 RPL10 NAXD KIAA0513 TCEAL7 FRY TCEAL1 SAP18 BEX3 GNAZ SCRG1 ATXN10 SUCLA2 DMTN MEF2A VWA1 TPI1 ZBTB4 EFR3A FAM149A SERP2 DPYSL2 FAM219A PITPNA TUBB3 MBNL2 DCTN6 TARS3 ADD1 DDX25 SATB1 TCF25 NOL6 EPM2AIP1 CST3 GAD1 STK39 NRG1 FMR1 NKX2-2 UBAP1 TM9SF4 CLDN5 RPS6KA2 MYCBP2 CD99L2 AP3S2 VAMP2 OXCT1 CALM2 ALDOA PAIP1 GOLGA7 PRKCB BMERB1 TF HPRT1 BEX5 CSGALNACT1 SCN3A PTPRO PPP2R2C SARAF UBL4A PCSK2 METRN C1orf122 KHDRBS3 LRP11 ZFR SNCB STX1A SPRY2 CBLN2 DCTN3 NTRK3 PAK5 SLAIN1 ATOSB ARHGAP32 CLDN10 TNKS DPP6 DYNC1I1 EGR3 HNRNPH2 GABARAPL1 SNTA1 NEFL MNT RGCC ENO2 PIANP ARHGDIG TNK2 FEZ1 WFS1 SEZ6L2 RETREG1 MCF2L GABRD ZEB2 MBP TMX4 ZNF141 SASH1 YWHAE MISP ATMIN AKAP11 FKBP4 RPL15 B3GAT1 ABCC5 RRAGA SLC25A4 S100B SEPTIN6 ATP6V1B2 SPG7 RAP2A PRXL2B EFNB2 PPP2CB BCR SLC23A2 EDNRB CYCS PRMT2 FBXO11 CHN1 NTM RUSC2 COX4I1 STS KLHL23 PRKCZ CETN2 CCDC91 LDHB NRCAM RCBTB1 CLU BASP1 FYRD1 PLP1 IPCEF1 GSDME FBXO45 MRPL41 PAFAH1B1 CDH10 SACS CAMK2N2 RAB6B ENTPD4 ARMCX3 WASF3 PGRMC1 NRSN2 BHLHE41 EFNB3 DOCK9 ARNT2 NECAB3 ATP6AP1 APCDD1 GRAMD1B APBA2 ZNF337 IDS SCN1A MORF4L1 LY6H PCDH19 TCEAL4 CHD3 ENTPD6 L1CAM
